Gene lists read by software from the paper's tables and supplementary files (Rummagene). Names were converted to human gene symbols, whatever the organism studied; row order is not kept.

Genes (216): ACP1, ACP2, ACP3, ACP4, ACP5, ACP6, ALPG, ALPI, ALPL, ALPP, BPGM, BPNT1, CDC14A, CDC14B, CDC25A, CDC25B, CDC25C, CTDP1, CTDSP1, CTDSP2, CTDSPL, CTDSPL2, DOLPP1, DUSP1, DUSP10, DUSP11, DUSP12, DUSP14, DUSP15, DUSP16, DUSP18, DUSP19, DUSP2, DUSP21, DUSP22, DUSP23, DUSP26, DUSP28, DUSP29, DUSP3, DUSP4, DUSP5, DUSP6, DUSP7, DUSP8, DUSP9, ENOPH1, EPHX2, EPM2A, EYA1, EYA2, EYA3, EYA4, FBP1, FBP2, FIG4, G6PC1, G6PC2, G6PC3, ILKAP, IMPA1, IMPA2, INPP1, INPP4B, INPP5A, INPP5B, INPP5D, INPP5E, INPP5F, INPP5J, INPP5K, INPPL1, LHPP, LPIN1, LPIN2, LPIN3, MDP1, MINPP1, MTM1, MTMR1, MTMR10, MTMR11, MTMR12, MTMR14, MTMR2, MTMR3, MTMR4, MTMR6, MTMR7, MTMR8, MTMR9, NANP, NT5C, NT5C1A, NT5C1B, NT5C2, NT5C3A, NT5E, NT5M, OCRL, PDP1, PDP2, PDXP, PFKFB1, PFKFB2, PFKFB3, PFKFB4, PGAM2, PGAM4, PGAM5, PHLPP1, PHLPP2, PHOSPHO1, PHOSPHO2, PHPT1, PIP4P1, PIP4P2, PLPP1, PLPP2, PLPP3, PLPP4, PLPP5, PLPP6, PLPP7, PMM1, PMM2, PNKP, PPEF1, PPEF2, PPM1A, PPM1B, PPM1D, PPM1E, PPM1F, PPM1G, PPM1H, PPM1J, PPM1K, PPM1L, PPM1M, PPM1N, PPP1CA, PPP1CB, PPP1CC, PPP2CA, PPP2CB, PPP3CA, PPP3CB, PPP3CC, PPP4C, PPP5C, PPP6C, PSPH, PTEN, PTP4A3, PTPDC1, PTPMT1, PTPN1, PTPN11, PTPN12, PTPN13, PTPN14, PTPN18, PTPN2, PTPN21, PTPN22, PTPN23, PTPN3, PTPN4, PTPN5, PTPN6, PTPN7, PTPN9, PTPRA, PTPRB, PTPRC, PTPRD, PTPRE, PTPRF, PTPRG, PTPRH, PTPRJ, PTPRK, PTPRM, PTPRN, PTPRN2, PTPRO, PTPRQ, PTPRR, PTPRS, PTPRT, PTPRU, PTPRZ1, PUDP, PXYLP1, RNGTT, SACM1L, SBF1, SBF2, SGPP1, SGPP2, SSH1, SSH2, SSH3, SSU72, STYX, STYXL1, SYNJ1, SYNJ2, TIGAR, TIMM50, TNS1, TNS2, TPTE, UBASH3B, UBLCP1
Column: NIHMS1771092-supplement-2.xlsx-Table_S1-Table_S1_Average_log2_FC_in_phosphatase_domain-focused_screen
Caption: phosphatases were pan-essential across the entire panel of cell lines (Figures 1D and S1A; **Table S1**)

Paper: PMC8796272
